Paper: PMC10991777
Gene lists read by software from the paper's tables and supplementary files (Rummagene). Names were converted to human gene symbols, whatever the organism studied; row order is not kept.

Column: fphar-15-1336282.nxml-TABLE_1-Gene
Genes (5): ATG5 GAPDH MAP1LC3A MMP13 SOX9
